Source: Rummagene, which extracts columns of genes from supplementary tables. Genes are given as human symbols even where the study used another organism, and not in the table's order.

Genes (5): TARBP2 PCBP1 DGCR8 DICER1 GAPDH
Column: 41598_2022_Article_8455.nxml--Gene
Caption: 65 to 95 °C. Primer sequences used in this study are listed in Table **1**  Sequences of primers used for qPCRAgo2DGCR8DicerExportin-5GAPDHPCBP1pri-miR-133bpri-miR-206TARBP2

Paper: PMC8931107
